Paper: PMC7285714
Source: Rummagene, which extracts columns of genes from supplementary tables. Genes are given as human symbols even where the study used another organism, and not in the table's order.

Column: ol-20-01-0099.nxml--Gene
Caption: from the metastasis-related modules between metastatic and non-metastatic OS tissues were also showed in **Table I**  Expression change of 16 module core genes obtained from the metastasis-related modules between metastatic and non-metastatic osteosarcoma tissuesFOXJ1MAPK15DLEC1RHOVGZMBOVOL1GAGE2AMIR200BPRR15FOXA3PAGE1TRPM1MIR200AC7orf57PCSK6PLEKHH1
Genes (14): C7orf57 DLEC1 FOXA3 FOXJ1 GAGE2A GZMB MAPK15 OVOL1 PAGE1 PCSK6 PLEKHH1 PRR15 RHOV TRPM1

Column: Supplementary_Data2.xlsx-Sheet1-Table_SII_Differentially_expressed_genes_between_metastatic_and_non-_metastatic_tumor_samples
Caption: also performed between metastatic and non-metastatic OS tissue data and 628 DEGs were identified (**Table SII**)  Supporting Data
Genes (572): AADAC ABCA3 ABRA ACADL ACOXL ACSM1 ACTG2 ADAMTS17 ADH1B ADH7 ADRB1 AGER AK7 AKNAD1 ALDOC ALOX15 ALOX15B ALPP ANKRD1 ANO9 ANXA3 AP1M2 APOBEC4 APOH AQP2 AQP3 AQP5 ARAP2 ARHGAP36 ARHGEF26 ARX ASPA ASZ1 ATP13A4 ATP2C2 B3GNT6 B4GALNT2 BASP1 BEX2 BICDL2 BNIPL BPI BPIFB4 BSPRY BTG2 C10orf67 C11orf16 C16orf89 C1orf116 C1orf210 C1orf87 C22orf15 C2CD4C C4BPA C7 C9orf152 CACNA1B CACNA1D CACNA2D2 CACNB1 CADM4 CALHM2 CALML6 CAMSAP3 CAPN13 CAPN8 CASS4 CAVIN2 CCDC60 CCL17 CCN4 CD160 CD5L CDH1 CDH16 CDH22 CDH8 CDHR1 CEACAM5 CEND1 CES1 CFAP100 CFAP144 CFAP221 CFAP276 CFAP43 CFAP52 CFAP57 CFAP65 CFAP77 CGN CHRM1 CHRNA2 CHST4 CIBAR2 CIMIP1 CISH CITED4 CLDN18 CLDN2 CLDN3 CLDN4 CLEC3A CLEC4M CLNK CLVS1 CLVS2 CMKLR2 CNKSR1 CNTFR COL12A1 COL3A1 COL4A3 COL4A4 COL6A5 COL8A1 COLEC10 CPAMD8 CPB2 CRB3 CRYBG2 CSPG5 CST7 CTNND2 CWH43 CXCL2 CYP2B6 CYP2F1 CYP3A5 DCAF4L2 DCC DDC DDR1 DEGS2 DENND1B DGCR6 DLEC1 DLL1 DMBT1 DNAAF1 DNAH5 DNAJB13 DPP6 DRC7 DSC1 DSG3 DSPP DTHD1 ECRG4 EDN2 EDNRB EHF ELF3 EMILIN3 ENHO ENPP1 EPB41L5 EPCAM EPHA1 EPHA10 EPHA3 EPHA8 EPS8L3 ERBB3 ERLN ERP27 ESPN ESRP1 ESRP2 ETS2 EVI2A EVPL EVPLL F13B FA2H FAAH FABP6 FAM163A FAM216B FAM81B FBN1 FBP1 FBXL7 FCN2 FGF23 FGFBP1 FGFR4 FMO2 FMO5 FNDC1 FOLR2 FOXI2 FOXJ1 FREM3 FRMPD2 FXYD1 FXYD3 GADD45B GAGE12J GAL3ST4 GALR3 GARIN4 GAS1 GASK1B GATA5 GFAP GFI1 GFRA2 GGT6 GJB1 GJB6 GLIPR1 GLP2R GOLT1A GPA33 GPNMB GPRC5A GPRC5D GPRIN2 GPX3 GRB7 GRHL2 GRIA3 GRID2IP GRM1 H2AC25 H2AC8 HABP2 HAS3 HBEGF HES2 HHLA2 HLA-DQA1 HNF1B HOPX HPGD HPN HS3ST2 HSD17B6 HTR1B HTR2A HYDIN ICAM4 IER2 IGFALS IGLL5 IL12RB2 IL17RB IL33R IL5RA INMT INPP5J IRX5 IRX6 ITIH4 ITLN1 IYD IZUMO1 JAKMIP2 JCHAIN KCNA3 KCNA4 KCNG3 KCNH8 KCTD19 KCTD8 KDF1 KIAA0319 KIF5C KIR2DS2 KIRREL3 KL KLF14 KLF15 KLK11 KLK7 KLRG2 KRT15 KRT19 KRT7 KRT75 KRT8 KRT81 LAMA3 LAMC3 LAMP3 LCN2 LDLRAD1 LEFTY1 LGI3 LIPH LLGL2 LMNTD2 LMTK1 LNX1 LOXL4 LPAR1 LRP2 LRRC15 LRRC36 LRRC7 LRRK2 LRRN4 LSR LY6G6D LY6G6F MACC1 MAL2 MAOA MAP3K15 MAP3K19 MAP3K7CL MAPK15 MED12L MEGF11 MEP1A METTL21C MIDN MISP MLNR MMP23B MMP8 MORC1 MPIG6B MS4A15 MSLN MT1A MT1H MT1X MUC1 MUC16 MUC21 MUC4 MXRA5 MYH13 MYO5C MYOC MYRF MYZAP NALF1 NALF2 NAPSA NCMAP NDST3 NEFL NEXMIF NFE2 NKAIN1 NLRP4 NME9 NPPC NR0B2 NRTN NWD1 OCLN ODAD1 OR12D2 OR2H1 OR51E1 OR52E2 OTOA OTUD1 P2RX5 PACSIN1 PAK6 PAQR5 PARD6B PATJ PCDHA11 PCDHGA11 PCSK9 PDK4 PDZK1IP1 PFKFB2 PGC PIANP PIGR PIK3C2G PKHD1L1 PKP3 PLA2G12B PLA2G1B PLA2G4F PLCB4 PLEKHH2 PLIN1 PLLP PLS1 PPP1R27 PRDM11 PRKCZ PRODH PROKR2 PRR15L PRRT4 PRSS16 PRSS22 PRSS50 PRSS8 PSAPL1 PTCHD3 PTGER1 PTGFR PTGS2 PYHIN1 RAB11FIP1 RAB17 RAB25 RBP2 RCBTB2 RHPN1 RIMKLA RIPOR3 RNASE2 RNF112 RNF144B ROPN1L RPE65 RPRML RRAD RS1 RSPH1 RTKN2 S100A14 SAA1 SAA2 SAA4 SACK1B SACK1E SAGE1 SAMD12 SCG2 SCGB1A1 SCGB2A1 SCGB3A1 SCGB3A2 SCN7A SCNN1A SCNN1B SCRG1 SEC14L3 SEC14L4 SEC14L6 SERPINA1 SERPINA9 SERPIND1 SERPINI1 SERTM2 SFRP2 SFRP4 SFTPB SFTPC SGPP2 SHANK2 SHISA8 SHISAL1 SLC13A2 SLC13A5 SLC15A1 SLC15A2 SLC16A11 SLC1A1 SLC22A31 SLC26A9 SLC34A2 SLC44A4 SLC51B SLC60A1 SLC6A16 SLC6A18 SLC6A4 SMIM5 SMPDL3B SNAI3 SNTN SNX25 SOWAHB SPINK5 SPINK6 SPINT2 SPMAP2L SPMIP6 SPMIP8 SPOCK2 SRD5A2 SRPX SSTR4 ST3GAL1 ST6GAL2 ST6GALNAC1 ST8SIA4 STARD10 STOML3 STX11 STX19 SULF2 SULT1A2 SULT2B1 SYN2 SYT11 SYTL1 TACSTD2 TAL2 TAS2R42 TC2N TCF21 TDRD5 TEKT1 TEKT2 TENT5D TFDP3 THBD THY1 TINCR TJP3 TMC5 TMEM125 TMEM139 TMEM190 TMEM213 TMEM238 TMEM45B TMIE TMPRSS13 TMPRSS2 TNFRSF17 TNMD TNNI3 TNR TRIB1 TRIM10 TRPC4 TRPV2 TSPAN1 TSPAN13 TTC22 TTC39A TTLL10 TUBA4B TYRP1 UBXN10 UNC5C UPK3B USP26 USP44 USP54 VCAN VEGFC VEGFD VEPH1 VGLL1 VGLL2 VIPR1 VSIG1 VSIG2 VSX2 VWA2 VWA3A WDR38 WIPF3 WNT11 WNT3A WNT7A XCL1 XIRP1 ZBBX ZBED2 ZBTB42 ZDHHC15 ZNF385B ZNF536 ZNF750

Column: Supplementary_Data1.xlsx-sigdiff-Table_SI_Differentially_expressed_genes_between_normal_bone_tissues_and_osteosarcoma_tissues
Caption: and OS tissue data retrieved from the GSE87624 dataset, and 1,043 DEGs were identified (**Table SI**)  Supporting Data
Genes (960): A2ML1 AADACL2 AADACL3 ABCA13 ABCA2 ABCA6 ABCA8 ABCB11 ABCC2 ABCC3 ABCD2 ABHD12B ABLIM1 ACER2 ACKR3 ACVR1C ADAM28 ADAM8 ADAMTS14 ADAMTS15 ADARB2 ADD3 ADGB ADGRF1 ADGRG1 ADGRG2 ADH1C ADH4 ADH6 ADH7 ADIPOQ ADIRF AGBL2 AGMO AGPAT2 AGR2 AHNAK AK7 AK8 AKAP12 AKAP14 AKR1C1 AKR1C2 AKR1C3 ALAS2 ALDH3A1 ALDH3B2 ALKAL2 ALOX15 ALOX5AP ANGPTL5 ANGPTL8 ANKDD1A ANKDD1B ANKK1 ANKMY1 ANKRD22 AOX1 AP1M2 APOBEC4 AQP10 AQP2 AQP3 AQP5 AQP6 AQP7 AREG ARHGAP18 ARHGAP26 ARHGEF16 ARMC2 ARMC3 ARMH1 ASCL2 ASCL3 ASTL ASTN1 ATP10B ATP12A ATP2B4 ATP2C2 ATP6V0A4 ATP6V1C2 ATP7B ATP8B4 AXDND1 AZGP1 B3GNT3 B4GALNT1 BAIAP3 BBOX1 BCAS1 BCL2L14 BCL2L15 BICDL2 BIK BMX BPIFA1 BPIFA2 BPIFB1 BSND BSPRY BTC BTG4 C10orf95 C11orf16 C1orf115 C1orf141 C1orf87 C22orf15 C2CD2 C4BPB C6 C6orf118 C6orf132 C6orf58 C7orf57 C9orf72 CA10 CA2 CAB39L CABCOCO1 CALB2 CALML3 CALML5 CALN1 CAMK1 CAPN13 CAPS CAPS2 CAPSL CAT CATIP CATSPERD CBLC CBLN1 CCDC13 CCDC146 CCDC148 CCDC17 CCDC170 CCDC178 CCDC190 CCDC191 CCDC30 CCDC33 CCDC40 CCDC60 CCDC78 CCDC80 CCDC81 CCL13 CCL17 CCL22 CCR2 CCR6 CD164L2 CD1B CD1C CD200R1L CD300LB CD36 CD46 CDA CDC20B CDH22 CDH26 CDH3 CDHR3 CDHR4 CDO1 CDS1 CEACAM5 CEACAM7 CEBPA CELSR1 CEP126 CES4A CETN2 CFAP100 CFAP107 CFAP141 CFAP144 CFAP157 CFAP161 CFAP184 CFAP206 CFAP210 CFAP221 CFAP251 CFAP263 CFAP276 CFAP299 CFAP43 CFAP45 CFAP47 CFAP52 CFAP53 CFAP57 CFAP58 CFAP65 CFAP69 CFAP70 CFAP73 CFAP74 CFAP77 CFAP90 CFAP91 CFAP92 CFAP95 CFAP96 CFD CFP CHL1 CHP2 CHRDL1 CHST4 CHST9 CIBAR2 CIDEA CIDEC CILP CIMAP1B CIMAP3 CIMIP1 CIMIP5 CIMIP6 CLC CLCA2 CLCA4 CLDN1 CLDN10 CLDN16 CLDN19 CLDN7 CLEC10A CLEC3B CLEC5A CLEC7A CLIC6 CLXN CNGA4 COL17A1 COL28A1 CORO2A COX6B2 COXFA4L3 CP CPA6 CPO CRACDL CRACR2B CREB5 CRHBP CRIM1 CRYL1 CRYM CSN1S1 CST6 CSTA CTSW CWH43 CXCL1 CXCL17 CXCR2 CYBRD1 CYP1A1 CYP2A13 CYP2A6 CYP2F1 CYP2S1 CYP2W1 CYP4F22 CYP4F3 CYP4X1 CYP8B1 CYTIP DACT2 DAPP1 DAW1 DBX2 DCDC1 DCDC2B DEFB1 DEFB132 DEGS2 DGAT2 DHRS9 DIXDC1 DKK4 DLEC1 DLX1 DNAAF1 DNAAF19 DNAAF3 DNAAF4 DNAAF6 DNAAF8 DNAH1 DNAH12 DNAH2 DNAH3 DNAH5 DNAH6 DNAH7 DNAH9 DNAI1 DNAI2 DNAI3 DNAI4 DNAI7 DNAJB13 DNALI1 DNASE1L3 DOC2B DOCK11 DPYS DRC1 DRC12 DRC2 DRC5 DRC7 DTHD1 DTX1 DUSP2 DYDC1 DYDC2 DYNC1I1 DYNLRB2 DYNLT4 DYNLT5 DYRK3 DZANK1 E2F1 ECRG4 ECT2L EFCAB10 EFCAB12 EFCAB6 EFEMP1 EFHB EHF EIF2D ELAPOR1 ELF3 ELF5 ELMOD3 EMILIN2 ENKUR ENPP1 ENPP3 ENTPD2 EPB41L4B EPB42 EPHB6 EPHX3 EPN3 EPPIN EPPIN-WFDC6 EPS8L1 EREG ERICH3 ERICH5 ERN2 ERV3-1 F11R F2R F2RL2 F3 FA2H FAAH2 FABP4 FABP6 FADS3 FAM180B FAM216B FAM221B FAM3B FAM3D FAM47E FAM81B FANK1 FAT2 FBN1 FBXO15 FBXO28 FBXW10 FCAR FCER1A FCGR2B FCGR3B FCN1 FDXR FER1L5 FER1L6 FFAR2 FFAR4 FGF18 FGF2 FGF20 FGF23 FGFBP1 FGL2 FGR FLACC1 FNDC11 FOXA1 FOXA3 FOXJ1 FOXN1 FOXN4 FPR3 FREM1 FRMPD2 FUT2 FUT3 FUT6 FXYD3 FZD4 G0S2 GABRP GABRR1 GAGE2A GAL3ST2 GALNT4 GARIN5B GAS2L2 GBP6 GBP7 GCLM GCNT3 GDF10 GDF15 GGT6 GJB1 GJB3 GJB4 GJB5 GJC1 GLDN GLYAT GPAM GPBAR1 GPD1 GPR87 GPX2 GRHL1 GRHL2 GSN GSTA3 GZMA GZMB HACL1 HBA1 HBA2 HBB HBM HCAR1 HCAR2 HCAR3 HEPACAM HEPACAM2 HIGD2B HOATZ HOXD11 HOXD13 HPGDS HS3ST1 HS3ST3A1 HS3ST6 HSD17B2 HYDIN IDH1 IFNGR1 IFT70A IGF2BP1 IKBKE IKZF2 IL17RE IL19 IL1RAP IL33 IL5RA ILDR1 INAVA IQGAP2 IQUB IRF6 ITGAM ITGB4 ITGB8 ITIH5 JAML JMJD4 KCNE1 KCNE3 KCNIP2 KCNJ16 KCNQ3 KCNRG KCTD9 KEL KIF19 KLB KLF5 KLHDC7A KLHL32 KLHL6 KLK11 KLK12 KLK13 KLKB1 KLRD1 KNDC1 KRT12 KRT13 KRT15 KRT17 KRT19 KRT222 KRT23 KRT40 KRT5 KRT6A KRT6B KRT79 KRT8 KRTCAP3 LAMB3 LAMB4 LCN10 LCN12 LCN2 LCNL1 LDLRAD1 LEMD1 LEP LEPR LGALS12 LGALS7B LHFPL7 LIN28A LIPE LMNTD1 LPL LRG1 LRRC10B LRRC23 LRRC26 LRRC34 LRRC43 LRRC46 LRRC71 LRRIQ1 LRRN4CL LRTOMT LTBP2 LTF LVRN LY6D LYPD2 LYPD3 LYVE1 LYZ MAK MAP3K19 MAP3K5 MAP6 MAPK10 MAPK15 MAPKAPK2 MAT1A MDH1B MECOM MED10 MEDAG MEIG1 MEPE MET MFAP5 MFSD6L MGST1 MLLT11 MMD MMP10 MMP12 MMP27 MORN3 MORN5 MPPED1 MPZL2 MRAP MRC1 MS4A6E MS4A8 MSMB MTURN MUC13 MUC16 MUC2 MUC20 MUC4 MUC5B MYB MYCBPAP MYCL NBPF4 NCF2 NCOA7 NECTIN4 NEK10 NEK11 NEK5 NHERF1 NHLH2 NHLRC4 NHSL3 NKX6-1 NLRP3 NME5 NME9 NMNAT2 NMT2 NNAT NOG NOS2 NOX1 NPY1R NPY5R NQO1 NR2E1 NSUN7 NT5E NTRK2 NTS NUGGC NWD1 ODAD1 ODAD2 ODAD3 ODAD4 OR1E1 OR56B4 OSCP1 OTX1 OVOL1 OVOL2 P2RY12 PACRG PADI1 PADI3 PAGE1 PALM PC PCDHB6 PCK1 PCSK6 PDE8B PDP2 PERP PGCKA1 PGLYRP4 PI16 PI3 PIERCE1 PIGR PIH1D2 PIK3IP1 PIP PKP3 PLA2R1 PLAAT3 PLAAT5 PLEKHA6 PLEKHA7 PLEKHB1 PLEKHG6 PLEKHG7 PLEKHH1 PLEKHS1 PLIN1 PLIN4 PLP1 PLPP2 PLPPR3 PLXNA4 PNPLA2 POF1B PPARG PPIE PPIL6 PPL PPP1R1B PPP1R36 PPP1R42 PPP2R1B PRF1 PRG4 PRKAG2 PRKAR2B PRKCD PROCR PROM1 PROM2 PRR15 PRR29 PRRG4 PRSS22 PRSS58 PRXL2A PSCA PTAFR PTGDS PTK6 PTPRF PTRH1 RABL2A RAD54L RAPGEFL1 RASAL1 RASSF5 RASSF6 RBBP5 RBBP8NL RBM47 RBP4 RBP7 RCBTB1 RDH5 RERE RERGL RETSAT RFPL4B RFX3 RHOV RIBC1 RIIAD1 RIMS1 RNF183 RNF19B ROPN1L RP1 RSPH1 RSPH14 RSPH4A RYK S100A2 S100A8 S100A9 S100B S100P SACK1A SACK1B SACK1C SACK1E SACK1F SAMD15 SAMHD1 SAXO2 SAXO4 SCARA5 SCGB2A1 SCN10A SCN9A SCNN1A SCNN1B SEC14L3 SEMA3C SEMA3G SERPINB11 SERPINB13 SERPINB2 SERPINB3 SERPINB4 SERPINI2 SFN SGK2 SH2D1A SIDT1 SIK2 SIRPB2 SIX3 SKAP1 SLC13A2 SLC15A2 SLC16A11 SLC16A14 SLC19A3 SLC22A4 SLC23A1 SLC26A4 SLC27A2 SLC28A2 SLC28A3 SLC44A4 SLC4A11 SLC4A4 SLC51A SLC5A4 SLC5A5 SLC5A8 SLC60A1 SLC9A4 SLC9C2 SLCO1B3 SLFN13 SLIT1 SLPI SMIM14 SNCG SNTN SNX31 SORL1 SOX15 SOX2 SOX21 SPA17 SPACA4 SPACA9 SPAG17 SPAG6 SPAG8 SPATA17 SPATA18 SPATA22 SPATA4 SPATA6L SPDEF SPEF1 SPEF2 SPINT2 SPMIP6 SPMIP9 SPRR1A SPRR1B SPRR2A SPRR3 SPTSSB SRCIN1 ST14 ST6GALNAC1 STAP1 STATH STEAP2 STK32A STMND1 STOML3 STOX1 STRBP STS STYK1 SULT1E1 SVOPL SYNE3 SYT12 SYT8 SYTL1 TACR1 TASL TC2N TCN1 TEKT1 TEKT2 TEKT3 TEKT4 TEX26 TEX9 TFCP2L1 TFF1 TFF3 TGFA TGFBR3 TGM5 THRSP TIMP1 TIMP4 TJP3 TLCD2 TLR5 TMC4 TMC5 TMEM132C TMEM154 TMEM190 TMEM212 TMEM213 TMEM232 TMEM236 TMEM238L TMEM254 TMEM273 TMEM45B TMEM61 TMPRSS11A TMPRSS11D TMPRSS11E TMPRSS13 TMPRSS4 TMSB15A TMT1A TNFAIP8 TNS4 TNXB TOGARAM2 TP53AIP1 TRABD2B TRARG1 TRIM29 TRIM31 TRPM1 TRPV6 TSGA10 TSNAXIP1 TSPAN1 TSPAN19 TTC12 TTC16 TTC29 TTLL10 TTLL6 TTLL9 TUBA4B UBXN10 UCN3 UGT1A10 UGT1A6 UGT1A8 UGT2A1 ULBP1 UPK1B USP43 UTF1 VCAM1 VMO1 VNN2 VSIR VSTM1 VSTM2L VTCN1 VWA2 VWA3A VWA3B VWA5A WDR38 WDR49 WDR93 WFDC2 WFDC6 XAGE3 XDH XKRX ZBBX ZG16B ZMAT1 ZMYND10 ZMYND12 ZNF117 ZNF440 ZNF750 ZPBP2
